Paper: PMC9439668
Source: Rummagene, which extracts columns of genes from supplementary tables. Genes are given as human symbols even where the study used another organism, and not in the table's order.

Column: 2590-7379-bio-42-02-6320.nxml--Gen
Caption: para la normalización y reporte de unidades relativas de transcriptos (Relative Transcript Units, RTU) (**cuadro suplementario 1**)  Secuencia de los iniciadores empleados y las temperaturas de hibridaciónIL-1βIL18NLRP3NLRP1NLRC4AIM2ASCCaspasa-1TLR2TLR4β-actinaTGF-βIL-10
Genes (8): AIM2 IL10 IL18 NLRC4 NLRP1 NLRP3 TLR2 TLR4
